Paper: PMC11262709
Gene lists read by software from the paper's tables and supplementary files (Rummagene). Names were converted to human gene symbols, whatever the organism studied; row order is not kept.

Column: nihms-2005235.nxml-Table_2-Genes; NIHMS2005235-supplement-1.pdf-7-Genes
Genes (12): DNMT3A, FOXP1, GAPDH, KLF2, KLF4, PTK2, S1PR1, S1PR2, S1PR3, SOX17, SPHK1, SPHK2
